Gene lists read by software from the paper's tables and supplementary files (Rummagene). Names were converted to human gene symbols, whatever the organism studied; row order is not kept.

Genes (46): ALG3 ALKBH5 ARFGAP2 ARHGAP33 BAIAP2 BMS1 BTBD7 CCNL2 CCT6A CEP57 CUL9 EDC4 EIF4EBP1 GCN1 GIPC1 GOLGB1 GPATCH1 KAT14 KIFAP3 LAMTOR2 MTMR14 NAA20 NFIX PCDHB14 PER1 PLEKHA5 PLOD1 POLD2 RALGDS RC3H2 RNF213 RPL37A SAP30BP SLC7A5 SNAP47 SNX15 STK11IP SYNE2 TAX1BP3 TELO2 TPP2 UCHL1 USP54 VAT1L ZNF232 ZNF341
Column: ijms-24-01411.nxml--p
Caption: the mean change in reactivity between classes of these antigens, are summarized in the **Table 1**  Toptables of DIRAGS in (A) glioblastomas (contrasts (a,b,e)) and (B) meningiomas (contrasts (c,d,f)). Antigens are sorted by the fold change reactivity between classes, and the top 10 antigens of both classes for each contrast are indicated with t-statistics, p-values and AUC values. Gene symbols are indicated. Complete lists of DIRAGs are given in Supplementary Table S10.000NFIXALG30.017MSH2

Genes (43): ALAD ALG12 ARFGAP2 AZI2 BCL9 CCNL2 CDC37 DDX11 DDX18 DMPK EEF1A1 ERP29 FAM209B GMIP GSTK1 ISCU KIF2C LCK LMF2 MAP1LC3B MAZ MED4 MED7 MORF4L1 N4BP3 NFIX NPC2 NUCB1 OTUD1 PPP2R1A PRKRA PSMB5 PTK7 RABGGTB RALGDS RPS2 RPS26 SLC20A2 STAT5A TACC2 TLE2 TTC3 TTLL12
Column: ijms-24-01411.nxml--t-Statistic_1

Paper: PMC9866115
